Paper: PMC2745689
Source: Rummagene, which extracts columns of genes from supplementary tables. Genes are given as human symbols even where the study used another organism, and not in the table's order.

Column: 1471-2105-10-S9-S2.nxml--Genes
Caption: Table **1**  AML mutation genes in subnetworksJAK3*KITEVI1CREBBPEP300BCRFLT3**NSD1PTPN11JAK2PDGFRBNPM1RUNX1GATA2PICALMFNBP1RPL22TRIP11
Genes (16): BCR, CREBBP, EP300, FNBP1, GATA2, JAK2, KIT, MECOM, NPM1, NSD1, PDGFRB, PICALM, PTPN11, RPL22, RUNX1, TRIP11
